Source: Rummagene, which extracts columns of genes from supplementary tables. Genes are given as human symbols even where the study used another organism, and not in the table's order.

Genes (159): USP21, H2AC12, H2AC20, CAMK2A, VDAC1, CHMP1B, H2AC17, IFNA14, SMPD1, STAT5A, CAPN2, SLC25A4, TNFRSF10A, BIRC2, VDAC2, ALOX15, MAPK9, PLA2G4E, SPATA2L, CAPN1, IFNGR2, H2AC21, STAT3, H2AC11, RBCK1, FAF1, SPATA2, PARP1, IL33, IRF9, STAT4, CFLAR, H2AZ1, NLRP3, H2AB2, EIF2AK2, TRAF5, PYGM, IFNB1, FTL, PLA2G4C, IFNA16, TICAM2, SQSTM1, IFNA1, SLC25A6, CAMK2B, VPS4B, STAT6, H2AC7, VPS4A, STAT5B, BCL2, CHMP3, PYCARD, IFNA7, HMGB1, IFNA5, CASP1, RNF31, RIPK3, H2AC8, H2AX, FAS, MAPK10, TRADD, H2AC19, BAX, CASP8, PYGL, H2AC1, H2AC13, JAK2, H2AJ, STAT2, MACROH2A1, IFNAR1, FADD, TLR4, H2AC14, AIFM1, SLC25A5, CHMP7, IFNA8, IFNA13, IFNG, MAPK8, CHMP5, IFNAR2, XIAP, JAK3, HSP90AB1, PLA2G4A, JAK1, PPIA, SLC25A31, SHARPIN, H2AZ2, TLR3, GLUD2, PYGB, IFNGR1, TYK2, H2AC4, BID, IFNA4, FASLG, PGAM5, CHMP4C, H2AC16, H2AC25, PPID, TICAM1, IL1A, TNFRSF1A, H2AC15, IFNA21, H2AB1, FTH1, CHMP4A, TNFAIP3, DNM1L, H2AB3, H2AC6, IL1B, RIPK1, TNF, PLA2G4B, CHMP1A, VDAC3, CHMP4B, PLA2G4D, TNFRSF10B, GLUL, JMJD7-PLA2G4B, GLUD1, IFNA2, CHMP2A, MLKL, ZBP1, IFNA17, CAMK2G, MACROH2A2, BIRC3, H2AC18, CHMP6, IFNA10, RNF103-CHMP3, CHMP2B, TRPM7, IFNA6, CYLD, TNFSF10, STAT1, TRAF2, CAMK2D, PLA2G4F, CYBB, HSP90AA1
Column: Table1.docx-0-Genes
Caption: Click here for additional data file

Paper: PMC9519854
